Paper: PMC11494395
Gene lists read by software from the paper's tables and supplementary files (Rummagene). Names were converted to human gene symbols, whatever the organism studied; row order is not kept.

Column: mmc2.pdf-8-Supplemental_Table_2_Antibody_information
Genes (10): PTPRC, SIGLEC1, GATA6, MRC1, SCARB1, CD68, CD36, CD86, CD40, CD163
